Source: Rummagene, which extracts columns of genes from supplementary tables. Genes are given as human symbols even where the study used another organism, and not in the table's order.

Genes (40): DUSP28 STOML2 ACER2 PPFIBP1 FAT1 LAMTOR3 MTFR1 IFI27 BAX PGAP2 SLIT2 AHCY MYO10 ZNF532 NUDT2 SMIM20 RAB9A SWI5 ZNF432 CNPPD1 NINJ2 EEF1AKMT1 TSEN15 DHRS4 DOCK9 HDLBP CHRM3 YAE1 CCDC134 ECH1 LONRF2 CYREN PAXIP1 MRPL45 B3GALNT2 HDAC10 PTPRG XYLB CNNM2 LMAN2L
Column: copd-13-2643.nxml--Gene
Caption: and HDAC10 were markedly increased and decreased, respectively, in the COPD without emphysema group (**Table 3**)  Top ten genes with increased and decreased expression in COPD with emphysema subjects and in COPD without emphysema subjects compared with healthy smokersIncreased expression in COPD with emphysema subjects compared with healthy smokersCCDC134FAT1LONRF2XYLBHDLBPDUSP28ACER2MTFR1B3GALNT2CNNM2Decreased expression in COPD with emphysema subjects compared with healthy smokersTSEN15C7orf36N6AMT2LMAN2LIFI27NINJ2PGAP2RAB9ACNPPD1LAMTOR3Increased expression in COPD without emphysema subjects compared with healthy smokersMYO10ZNF432ZNF532CHRM3PPFIBP1SLIT2PAXIP1PTPRGC7orf49DOCK9Decreased expression in COPD without emphysema subjects compared with healthy smokersMRPL45DHRS4SWI5AHCYNUDT2HDAC10C4orf52STOML2BAXECH1

Paper: PMC6118250
